Paper: PMC11310868
Source: Rummagene, which extracts columns of genes from supplementary tables. Genes are given as human symbols even where the study used another organism, and not in the table's order.

Column: jcav15p4866.nxml-Table_1-Protein
Genes (8): AKT1, BCL2, CASP3, CTNNB1, ESR1, HSP90AA1, MMP9, STAT3

Column: jcav15p4866s1.xlsx-Table_S1-ACTA1
Genes (116): ABCB1, ABCG2, ADORA1, AKT1, ANXA1, AR, ARHGAP5, B2M, BAX, BCL2, BCL2L1, BLMH, C1QBP, CA9, CASP3, CASP9, CAT, CD1A, CD8A, CDC25B, CDH1, CDH2, CDK2, CTNNB1, CTSB, CTSD, CXCR2, CYCS, CYP19A1, CYP1A1, CYP1B1, CYP2E1, CYP3A4, DDC, DDIT3, DNMT1, EMD, ERBB2, ESR1, FASN, FBP1, GZMB, H3-3B, HBA2, HBB, HDAC7, HMGB3, HMGCS1, HMOX1, HSP90AA1, HSP90B1, HSPA5, IMPDH2, ITGA2, ITGA5, ITGA6, ITGB1, JUN, MAD2L2, MAOA, MAP3K3, MAPK1, MAPK3, MAPK9, MAPKAPK2, MDM2, MIF, MMP2, MMP9, MOG, MT-CYB, MTAP, MUC1, MYO6, NAE1, NCOA3, NFKB1, NOS2, NUDC, PARP1, PCMT1, PDE5A, PDK1, PRKCA, PRKCD, PTGS2, RANBP2, RBP1, RBP7, RELA, RPA1, RRM1, S100A6, SIRT1, SLC11A1, SLC5A2, SOCS3, SOD2, SOX5, SPEN, SQSTM1, SRSF1, STAT3, SYNCRIP, TERT, TJP2, TLR9, TPI1, TRIM21, TUBA1A, TUBB2B, TYK2, VIM, XDH, XRCC6, ZEB2
